Paper: PMC5676747
Gene lists read by software from the paper's tables and supplementary files (Rummagene). Names were converted to human gene symbols, whatever the organism studied; row order is not kept.

Column: 41598_2017_Article_15348.nxml--genesymbol
Caption: was performed on human monocyte-derived macrophages (M-MØ) exposed to 5-HT for 6 hours (Fig. **1**)  Gene expression analysis on untreated (M-MØ) and 5-HT-treated (10 μM, 6h) M-MØ (M-MØ+5HT), where the normalized fluorescence of each probe (probeid) and the corresponding gene symbol (genesymbol) is indicated. Probes are ordered according to the t-value (t) of the M-MØ+5HT/ M-MØ ratio, and the p values obtained after adjusting for multiple hypotheses testing (adj.pval) are shownTREM1PDE2AST6GALNAC3SEMA6BISG20SIDT1RBP1PPFIBP1SPTLC3SULF2CD244MOB3BCLEC4DTMEM71SGSM3PLSCR1AZI2GIMAP8TMEM198BLY9RAB37SERPINB2SMPDL3ASLC43A2RUNX2ABCG1CDKN1CSMOXS1PR1GATSL3AATKRPL23AFNDC3ASRGNYPEL3RPS6KA5ZMYND15ANGCST5ARL4CDOCK4OLIG1DLL1NBEAL1MB21D2APBB3SEMA4AACPL2SIPA1L1ADAMTSL4HLA-DRAVMO1REV3LIL1BLILRA5SLC16A6GPBAR1FCGR2AGKSEMA5AFPR1MS4A7CNTD1CD300LFATP8B1DLGAP3CSTAPADI2KCNQ1OT1R3HDM1DEPTORCTTNBP2C2orf49GPR183SCN3AOR10G8F2RL3ZCCHC2DISC1LOC339807PTGIRCRYBA4GABRPHDAC9C5orf20TIFABCD28ECEL1
Genes (85): OLIG1, RAB37, PXYLP1, FNDC3A, PDE2A, GPR183, CLEC4D, SGSM3, GK, CD244, ZMYND15, RPS6KA5, ARL4C, CASTOR1, SPTLC3, DLL1, GIMAP8, CRYBA4, GABRP, RBP1, LMTK1, RUNX2, SMPDL3A, R3HDM1, CD28, ISG20, SEMA4A, ABCG1, FPR1, AZI2, PTGIR, SCN3A, SLC16A6, HDAC9, TSLIG2, SEMA6B, ANG, DLGAP3, MOB3B, ECEL1, S1PR1, NBEAL1, PPFIBP1, APBB3, SULF2, SEMA5A, CDKN1C, SMOX, GPBAR1, SLC43A2, ST6GALNAC3, DCANP1, LY9, IL1B, SRGN, ATP8B1, ADAMTSL4, CNTD1, YPEL3, CST5, PADI2, FCGR2A, ZCCHC2, TIFAB, DISC1, DOCK4, CTTNBP2, VMO1, REV3L, PLSCR1, MS4A7, OR10G8, F2RL3, TREM1, RPL23A, SIDT1, SERPINB2, SIPA1L1, MB21D2, HLA-DRA, DEPTOR, LILRA5, CD300LF, CSTA, TMEM71
